Gene lists read by software from the paper's tables and supplementary files (Rummagene). Names were converted to human gene symbols, whatever the organism studied; row order is not kept.

Genes (430): DHFR2, KCNK9, PARP4, PTGER4, IDO1, MAP3K14, ME1, PCK1, NCOA3, PARP1, PLK1, GUCY1B1, CCND2, ADK, KCNH4, BCL2L2, PINK1, SRD5A1, SCNN1G, SLC29A3, ARAF, FABP1, PTPN11, WEE2, PDE3A, ULK1, HSD17B3, SLC6A7, G6PD, KALRN, LRRK1, CDK8, RGS12, ALPL, TSPO, PTGES, SLC5A7, MAPK15, PPP1CA, GAK, KCNK18, SCN4A, NISCH, GRIN1, KCNS3, RCE1, TESK2, STK35, PGD, CDK15, ADAMTS5, CNGA3, RTN4RL1, ENGASE, HCN1, CA14, NR2E1, KLHL32, SLC16A1, KLF5, NLGN1, PSEN2, PROZ, GAPDH, FARS2, RGS4, ACLY, PLAA, MITF, DNPEP, NPC1L1, POLE, GLUL, CSNK1D, LMNA, TLR10, METAP2, KHDRBS1, CASP3, ERCC5, ALDH1L2, HPRT1, NLK, APAF1, PKN2, RPS6KA3, PDE9A, TLR8, EIF4A1, CFTR, GABRB2, SCN11A, PRKCI, DLK1, MAN2B1, NR2F1, SOAT2, OGA, DNAJA1, KCNN1, SLC9A3, IMPDH2, TRPV4, MAP2K1, LRRC55, MARK4, ASIC5, MYT1, TRPC3, HTR3D, TUBE1, PORCN, KCNK15, FNTB, CISD1, PIK3R1, TRPA1, LRIG3, FKBP14, MAP4K2, CCNT1, SLC10A1, HSPA1A, PPP3CA, MTAP, NGFR, FAAH, SLC6A9, ALDH1L1, BRD2, WDR5, SLC12A4, BCR, STK3, SLCO1B1, ITPR2, ABCA12, PNP, CCNA1, TRPV1, MBNL1, AURKB, FEN1, HTR5A, SLC22A7, PSKH2, UCHL3, GSTA1, ITGA2B, CHRNA4, SNRK, CYP11B2, KBTBD7, CHADL, TTL, CTSS, BCL2L2-PABPN1, F10, EIF2AK2, LRG1, PDCD4, ATG4B, POLA1, OXSR1, CES2, EPHB6, PHKG2, PTPRF, CPB2, SERPINE1, HIPK4, PLA2G6, SYK, GZMB, ABCA4, HSD17B1, ELOVL3, DUT, GPR152, PLCG2, ERG, PSMB1, HDAC10, LGR4, SLC6A15, CNGA4, TXN, CDC7, DCPS, GFER, CNGB3, HSD11B1, CACNA2D2, WNK2, FNTA, PKLR, PTK6, PIP4K2C, HSP90AB1, GABBR2, PRKACA, NPR2, STKLD1, SCNN1D, NCOR2, MAPK4, BACE2, ATP1B2, STK10, OR1C1, ABCC2, DCK, ADA, IMPA2, PPP5C, APH1A, GGPS1, GUCY1A2, KIF11, P2RX1, CHRFAM7A, TPBG, TYRP1, TNK2, CSNK1E, AHR, ATP4B, LIPJ, TLR4, PTP4A1, FKBP7, MAN1B1, CES3, CCNH, MLX, CTSA, ALOX15B, RPS6KA4, CHRND, IRAK2, HCN4, PDE7B, PSMD14, RYK, KCNC3, RET, TXK, PDE6D, PTPRS, MGAM, FGFR3, SLC5A9, ATP2C1, XIAP, TPCN2, PAMR1, KCNT2, PRKCD, C1S, KLHL22, TESK1, LARS1, MAPK7, KDM2A, STK16, RB1, TUBB6, CDC42, KCNH5, EHMT1, ANPEP, SBK1, CPN1, FES, NT5E, COQ8A, AXIN2, SERPINC1, UHMK1, LRRN3, LRRC51, RXFP1, TAB1, CES5A, AMPD2, SF3B3, PRPF4, CSK, EIF4E, SLC47A2, BIRC2, TNNI3K, CLCN2, CTNNB1, AMHR2, F2RL2, TKT, NR1I2, OPN3, APP, TRPM6, SLC12A7, KBTBD11, NEK3, HASPIN, SLC6A11, LACTB, SLC27A1, ATP2B3, ERBB2, ILK, GLA, SOAT1, COQ8B, MAPK3, CACNA1E, XPNPEP2, MCOLN1, PTK2B, AKT3, PDK1, ITGA2, CDK6, MAP2K7, ABCB5, SELP, CA4, SLC18A3, HRAS, S1PR4, BMP1, TDP1, HSD17B2, UBE2N, ADH5, CDC25B, ADORA1, HPGD, SCNN1A, CTSZ, TTN, SCARB1, MAPT, SLC22A16, CTSF, TEK, DPP7, SAE1, CHRM5, MAOB, MOS, ACVRL1, RAB9A, SLC6A16, HPGDS, PPME1, PXDNL, KLHL5, KCNQ3, RGR, BMP4, SLC29A2, CMA1, DPP6, YWHAG, CHRM3, VCAM1, TRPM8, UGCG, ADAMTS1, PAK3, PTPN13, P2RX7, TIE1, PIN1, ELAVL1, RAPGEF4, GPR150, STK17A, NTRK1, PIP5K1A, ENC1, BIRC3, KCNK10, IDE, NR1D1, WNT3, TPH1, DYRK1B, PLD2, KLHL6, HPD, TRIB3, AR, POLD1, RARB, CA10, NR1H2, PDE6C, PTGS1, MAST4, EIF4H, MMP9, SPHK1, PKD2L2, SBK2, SHH, KAT2B, PTGIR, PRKD3, CCNE1, CA11, TRPC7, DBH, SLITRK4, NR0B2, EPHB2, ALOX5, CALCR, FAAH2, SCYL2, EPAS1, NTRK2, CA1, TUBG1, GPR55, VRK2, CACNA2D4, KDM4C, SMAD3
Column: media-1.xlsx-Sci_Trans_Identifiers-BLAST_results_of_drug_targets_identified_in_Finan_el_al_2020_Sci_Trans_Med_DOI_10_1126_scitranslmed_aag1166_against_the_S_mansoni_proteome

Genes (55): ATP6V0E2, OGT, RAB38, ATP6AP1, USP8, SEC11A, ATG4B, PGM2, PKN2, NAA20, DNPEP, DPM1, TRNT1, TRIP13, RPAP2, ATP6V1H, NAA16, RAB40B, UBE2M, UBE2H, PLD2, STK35, PGD, ZDHHC7, ZDHHC4, RHOH, KLC4, SLU7, ATP6V1E1, ZNFX1, FAHD2B, KIF24, GNAT2, MBTPS2, CTSF, RAB4A, CDC7, EEF2, CTDP1, SRPRA, RHOD, NEK3, MAP2K1, DYNC1LI1, FTMT, ALG14, SPCS2, RAB5B, CNOT8, ERCC1, DHX32, USP22, TRUB1, UBE2N, SBK2
Column: media-2.xlsx-Sman_Druggable_Genome_RNAi_Hits-Unnamed_2

Genes (7): RHOD, RAB4A, EEF2, RAB40B, RAB5B, RHOH, RAB38
Column: media-2.xlsx-GTPase-Human_Origin

Genes (6): TRIP13, UBE2M, USP8, UBE2H, UBE2N, USP22
Column: media-2.xlsx-Ubiquitin_-_Proteasome-Human_Origin

Genes (7): NAA20, OGT, NAA16, ZDHHC4, DPM1, ALG14, ZDHHC7
Column: media-2.xlsx-Transferase-Human_Origin

Genes (7): SBK2, NEK3, MAP2K1, PKN2, CTDP1, STK35, CDC7
Column: media-2.xlsx-Kinases_and_Phosphatases-Human_Origin

Genes (8): TRUB1, DHX32, CNOT8, SLU7, ZNFX1, RPAP2, ERCC1, TRNT1
Column: media-2.xlsx-DNA_and_RNA_Regulation-Human_Origin

Genes (6): ATG4B, DNPEP, SPCS2, CTSF, MBTPS2, SEC11A
Column: media-2.xlsx-Proteases_and_Peptidases-Human_Origin

Genes (7): SRPRA, FTMT, PGD, FAHD2B, PLD2, PGM2, GNAT2
Column: media-2.xlsx-Other-Human_Origin

Genes (213): RUVBL2, ATP8B1, RAB18, DHX38, ATP6V1H, ATP6AP1, EEF2, MTREX, LUC7L3, CC2D1A, SAP30BP, TTC14, STK25, PSMA6, OGT, ATP2A2, DMAP1, KDM1A, AP1B1, PLA2G15, TRNT1, GNAT2, GARS1, DHX8, NARS1, PSMC3, MUC2, GID8, VPS4B, HMGCR, ZNF830, ISY1-RAB43, RBSN, PIK3R4, PRKCA, NAA20, DHX32, SUDS3, CACNB3, CHD6, TRRAP, UBE2N, PSMA1, SMARCC2, ACSL3, TMEM208, PLCB4, RHOA, NUS1, KIN, SBK2, RAB10, CDK11B, VPS36, ULK2, HARS1, KIF5B, COG1, ATP6V0E2, PPP2CB, SNF8, MAP3K14, IST1, SRPRA, DPM1, USP22, VPS28, CTDP1, EIF4A1, PGM2, UBE2M, RPAP2, HSPA5, HSPA2, RBM41, ATP2A3, STK35, RAN, GNA13, KIF24, DDX39A, TIMM23B, EP300, PSMA4, PPP2R1B, DSPP, ACVR2A, EIF4G3, PISD, PSMB3, TOP1, TAF2, SUPT16H, CNOT8, COPG2, CD2BP2, CCDC12, DNPEP, PDCD10, PRP4K, SPCS3, SENP7, CDK10, ERCC3, SPCS2, PIP4P2, WBP11, SEC61A1, CDC7, ZDHHC4, GMPPB, TRIP13, CIRSR, KAT5, PSMD13, ZNF207, PPP1CB, CPSF7, ATP6V0D1, NUDC, CLK2, SNRPA1, PKN2, ATP2B1, PSMC2, DYNC1LI1, MYO1A, TRUB1, CSE1L, AQP7, GSPT1, KPNA3, ZNFX1, PSMA3, ARF5, ATMIN, RAB38, PSMD1, MBTPS2, MAP2K1, NEK3, DNM1, PPHLN1, ZDHHC7, PI4KA, ATP6V1A, CBX4, SNRNP200, ZMYM5, PSMB6, ATP6V1E1, KLC4, DHX16, RAB7A, RHOH, NAA16, MAT2A, TAF10, SEC11A, RAB11A, AP2A2, ENDOG, ATG4B, CLK4, UAP1L1, PLD2, PCSK2, MED7, GTF2E2, FTMT, SETD1B, RAB4A, SMARCAD1, SLU7, ALG11, HSP90AB1, PSMB2, VMA22, MUC3A, USP8, VCP, ALG14, CDK14, SACM1L, ATP6V1B2, ALDOA, RAB5B, PGD, CTSF, VPS72, RHOD, RAB40B, GTF2F1, VPS25, CHMP1A, PSMB4, UBE2H, HDAC1, ZNF839, DDRGK1, GANAB, SF3A2, PSMA5, ING3, CFDP1, ATP2B4, NPC1, CIAPIN1, PSMA2, ATP6V0B, GOSR1, FAHD2B, ERCC1
Column: media-3.xlsx-Preliminary_Scoring-Unnamed_2

Genes (147): LUC7L3, PISD, ARF5, PSMD13, VPS36, ATP8B1, RUVBL2, ATP6V0B, KIF24, ATP2B1, ENDOG, PSMC2, PSMD1, TRRAP, ZNFX1, ULK2, ZNF207, ZMYM5, TIMM23B, CC2D1A, DHX8, DDRGK1, CACNB3, ATP6V0D1, PSMB4, SUPT16H, EEF2, VPS28, CLK2, PSMB3, SF3A2, MAT2A, HSP90AB1, GTF2E2, VPS25, ING3, NPC1, DHX16, TOP1, PSMA6, ALG11, SNF8, TTC14, CHD6, KIF5B, UAP1L1, PRKCA, RAN, VPS4B, DMAP1, SETD1B, ATMIN, DNM1, PI4KA, SENP7, CDK10, HSPA2, RAB10, ZNF830, RAB18, SPCS3, AP2A2, SNRNP200, RHOA, PDCD10, PLA2G15, RHOH, ATP6V1A, USP22, EIF4G3, HMGCR, TAF10, SUDS3, PLCB4, GMPPB, CIAPIN1, COPG2, RBM41, CDK11B, GOSR1, CD2BP2, SRA1, WBP11, MUC2, ACSL3, PPP2CB, PSMC3, CHMP1A, CBX4, SMARCAD1, PSMA2, PPP1CB, RAB7A, PSMB6, STK25, ISY1, PSMB2, MED7, PGD, PSMA4, DYNC1LI1, PPHLN1, SEC61A1, SACM1L, ATP6V1B2, CCDC12, IST1, HARS1, CIRSR, PCSK2, VPS72, GANAB, MYO1A, NARS1, CFDP1, AP1B1, ATP2A3, HDAC1, PKN2, CLK4, GNA13, PPP2R1B, ALDOA, PSMA3, GTF2F1, MUC3A, ACVR2A, TAF2, NUDC, DDX39A, ZNF839, RAB4A, VMA22, PSMA5, TRNT1, GSPT1, TMEM208, SAP30BP, PSMA1, PRP4K, DSPP, SRPRA, KIN, CNOT8, COG1, SNRPA1, KPNA3
Column: media-3.xlsx-Preliminary_Scoring-Unnamed_3

Genes (58): KAT5, STK25, RAB5B, PLD2, PGD, TRIP13, PRKCA, GNAT2, HDAC1, ATP8B1, ATG4B, VCP, ULK2, RAB7A, PPP2CB, PCSK2, IST1, AP1B1, ATP2A3, MAP3K14, RAB38, AQP7, SEC61A1, PI4KA, ATP6V0E2, PKN2, SEC11A, CDK10, ERCC1, HSP90AB1, HMGCR, USP8, KDM1A, CLK4, VPS4B, EP300, MAT2A, SETD1B, AP2A2, MYO1A, CHD6, ZDHHC4, SENP7, CDK14, RUVBL2, CDC7, STK35, CLK2, DHX38, OGT, HSPA5, CTSF, PLA2G15, EEF2, GARS1, ALDOA, DDX39A, CDK11B
Column: media-3.xlsx-Parasite_Selectivity_Scoring-Human_Origin

Genes (32): PGD, PI4KA, PCSK2, AP1B1, IST1, RUVBL2, CLK2, MYO1A, PLA2G15, STK25, HMGCR, ATP2A3, CLK4, SEC61A1, RAB7A, CHD6, DDX39A, CDK11B, VPS4B, AP2A2, SETD1B, ALDOA, SENP7, MAT2A, PPP2CB, ATP8B1, CDK10, ULK2, PKN2, HSP90AB1, PRKCA, HDAC1
Column: media-3.xlsx-Parasite_Selectivity_Scoring-Human_Protein

Genes (17): ATG4B, VPS4B, KAT5, CDC7, PLD2, PLA2G15, MAP3K14, CDK14, OGT, ULK2, MAT2A, PCSK2, TRIP13, GARS1, SEC61A1, ALDOA, USP8
Column: media-5.xlsx-Prioritized-Unnamed_2

Paper: PMC11952559
